Paper: PMC10180100
Source: Rummagene, which extracts columns of genes from supplementary tables. Genes are given as human symbols even where the study used another organism, and not in the table's order.

Column: molecules-28-03823.nxml--Target_Gene
Caption: The sequences of primer pairs for all genes were selected according to the literature (**Table 1**)  List of primers sequences used for the genes PI3K, PTEN AQP1, AQP3, AQP5 and GAPDHPI3KPTENAQP1AQP3AQP5GAPDH
Genes (5): AQP1 AQP3 AQP5 GAPDH PTEN
